Paper: PMC8879330
Gene lists read by software from the paper's tables and supplementary files (Rummagene). Names were converted to human gene symbols, whatever the organism studied; row order is not kept.

Column: nutrients-14-00855.nxml--Gene
Caption: using Primer-blast (the primer designing tool of NCBI). All primer sequences are listed in **Table 1**  Primer sequences used for qPCR analysesLXRαABCA1ABCG1Cyp7a1Cyp27a1PCSK9SREBP1SREBP2
Genes (5): ABCG1, ABCA1, SREBF2, PCSK9, SREBF1
